Paper: PMC11191119
Gene lists read by software from the paper's tables and supplementary files (Rummagene). Names were converted to human gene symbols, whatever the organism studied; row order is not kept.

Column: ao4c01496.nxml-Table_1-gene
Genes (12): AKAP12 CHGB ADH1A SLC22A1 PYGL CAMK2B ADH1C ADH1B CLEC4G CBFA2T3 ADH4 STAB2

Column: ao4c01496_si_001.xlsx-Table_S1_Log_Ratio_Raw_Data-Unnamed_2
Genes (17): CHGB ADH1C ADH6 STAB2 PYGL ADH1B SLC22A3 ADH4 CAMK2B CLEC4G CAMK2D ADH1A SLC22A7 SLC67A1 CAMK2G SLC22A1 ADH5

Column: ao4c01496_si_001.xlsx-Table_S3_GO-GSEA-Unnamed_9
Genes (7): AKAP12 PYGL ADH4 SLC22A1 CAMK2B STAB2 CLEC4G
